Gene lists read by software from the paper's tables and supplementary files (Rummagene). Names were converted to human gene symbols, whatever the organism studied; row order is not kept.

Genes (22): TSPAN5 TSPAN10 TSPAN6 TSPAN18 TSPAN19 TSPAN4 TSPAN13 TSPAN14 TSPAN33 TSPAN9 TSPAN32 TSPAN1 TSPAN12 TSPAN11 TSPAN16 TSPAN8 TSPAN2 TSPAN15 TSPAN31 TSPAN3 TSPAN17 TSPAN7
Column: mmc2.xls-S1_Differ-expressed_TSPANs-Gene

Paper: PMC10966590
